Paper: PMC9817046
Source: Rummagene, which extracts columns of genes from supplementary tables. Genes are given as human symbols even where the study used another organism, and not in the table's order.

Column: JCTH-11-369.nxml--Biomarker
Caption: further investigate the role of RBM34 in the tumor immune microenvironment. As shown in **Table 2**  Correlation between RBM34 and immune cell biomarkers in HCC by the TIMER databaseCD19CD79ACD8ACD8BCD4NOS2IRF5PTGS2CD163VSIG4MS4A4ACEACAM8ITGAMCCR7HLA-DPB1HLA-DQB1HLA-DRAHLA-DPA1CD1CNRP1ITGAX
Genes (15): HLA-DPB1, CCR7, CD79A, HLA-DQB1, VSIG4, CEACAM8, CD8B, HLA-DPA1, PTGS2, CD8A, NOS2, CD4, CD163, HLA-DRA, MS4A4A
